Paper: PMC12082838
Gene lists read by software from the paper's tables and supplementary files (Rummagene). Names were converted to human gene symbols, whatever the organism studied; row order is not kept.

Column: Data_Sheet_2.xlsx-Sheet1-Gene
Genes (27): ASCC3 CABLES1 CALD1 CAT CSTF2 DDR1 GPR119 HEPH IL1RAPL1 IVD KCTD1 KLHL31 MMP12 NCCRP1 PLAAT5 PRRC2A RAB39B RUBCNL SPIN4 TASL TGM6 TMEM237 TOE1 USP22 VBP1 ZNF33B ZNF579

Column: Data_Sheet_2.xlsx-Sheet1_2-Gene
Genes (26): ASCC3 CABLES1 CALD1 CAT CSTF2 DDR1 GPR119 HEPH IL1RAPL1 IVD KCTD1 KLHL31 NCCRP1 PLAAT5 PRRC2A RAB39B RUBCNL SPIN4 TASL TGM6 TMEM237 TOE1 USP22 VBP1 ZNF33B ZNF579

Column: Data_Sheet_2.xlsx-Sheet1_3-Gene
Genes (24): ASCC3 CABLES1 CAT CSTF2 DDR1 GPR119 HEPH IL1RAPL1 IVD KCTD1 KLHL31 NCCRP1 PLAAT5 PRRC2A RAB39B RUBCNL TASL TGM6 TMEM237 TOE1 USP22 VBP1 ZNF33B ZNF579
